Paper: PMC10115638 (part 5 of 6)
Source: Rummagene, which extracts columns of genes from supplementary tables. Genes are given as human symbols even where the study used another organism, and not in the table's order.

Column: 41591_2023_2255_MOESM4_ESM.xlsx-EPN_PFA_amplifications-Unnamed_6
Caption: methylation classes (Fig. 1c, Extended Data Fig. 1 and Supplementary Table 1). Besides LGG (**2**)  Supplementary Table 2
Genes (28): ACP6, ANKRD34A, ANKRD35, BCL9, CD160, CHD1L, FMO5, GJA5, GJA8, GPHRA, GPHRB, HJV, ITGA10, LIX1L, NBPF10, NBPF11, NUDT17, PDE4DIP, PDZK1, PEX11B, PIAS3, POLR3C, POLR3GL, PRKAB2, RBM8A, RNF115, SEC22B, TXNIP

Column: 41591_2023_2255_MOESM4_ESM.xlsx-EPN_PFA_deletions-Extended_Data_Table_2_Significant_regions_of_DNA_copy-number_alterations_by_DNA_methylation_class
Caption: methylation classes (Fig. 1c, Extended Data Fig. 1 and Supplementary Table 1). Besides LGG (**2**)  Supplementary Table 2
Genes (30): OR10AG1, OR4A15, OR4A16, OR4A5, OR4C11, OR4C15, OR4C16, OR4C46, OR4C6, OR4P4, OR4S2, OR5AS1, OR5D13, OR5D14, OR5D16, OR5D18, OR5F1, OR5I1, OR5J2, OR5L1, OR5L2, OR5T2, OR5W2, OR8H2, OR8H3, OR8I2, OR8J3, OR8K5, TRIM48, TRIM51

Column: 41591_2023_2255_MOESM4_ESM.xlsx-EPN_PFA_deletions-Unnamed_6
Caption: methylation classes (Fig. 1c, Extended Data Fig. 1 and Supplementary Table 1). Besides LGG (**2**)  Supplementary Table 2
Genes (19): CABS1, CSN1S1, CSN2, CSN3, FDCSP, HTN1, HTN3, ODAM, PRR27, STATH, SULT1B1, SULT1E1, UGT2A1, UGT2A2, UGT2B10, UGT2B11, UGT2B28, UGT2B4, UGT2B7

Column: 41591_2023_2255_MOESM4_ESM.xlsx-EPN_PFA_deletions-Unnamed_8
Caption: methylation classes (Fig. 1c, Extended Data Fig. 1 and Supplementary Table 1). Besides LGG (**2**)  Supplementary Table 2
Genes (15): ADO, ARID5B, ATOH7, CTNNA3, DNAJC12, EGR2, HERC4, JMJD1C, LRRTM3, MYPN, NRBF2, REEP3, RTKN2, SIRT1, ZNF365

Column: 41591_2023_2255_MOESM4_ESM.xlsx-EPN_PFA_deletions-Unnamed_13
Caption: methylation classes (Fig. 1c, Extended Data Fig. 1 and Supplementary Table 1). Besides LGG (**2**)  Supplementary Table 2
Genes (23): AGAP4, ALOX5, BMS1, CSGALNACT2, CXCL12, DEPP1, FXYD4, HNRNPF, MARCHF8, OR13A1, PTPN20, RASGEF1A, RASSF4, RET, TMEM72, WASHC2C, ZFAND4, ZNF22, ZNF239, ZNF32, ZNF33B, ZNF485, ZNF487

Column: 41591_2023_2255_MOESM4_ESM.xlsx-EPN_PFA_deletions-Unnamed_15
Caption: methylation classes (Fig. 1c, Extended Data Fig. 1 and Supplementary Table 1). Besides LGG (**2**)  Supplementary Table 2
Genes (19): OR14C36, OR2AK2, OR2L13, OR2L2, OR2L3, OR2L8, OR2M2, OR2M3, OR2M4, OR2M5, OR2M7, OR2T1, OR2T12, OR2T2, OR2T33, OR2T4, OR2T6, OR2T8, OR2W3

Column: 41591_2023_2255_MOESM4_ESM.xlsx-EPN_PFA_deletions-Unnamed_16
Caption: methylation classes (Fig. 1c, Extended Data Fig. 1 and Supplementary Table 1). Besides LGG (**2**)  Supplementary Table 2
Genes (33): PCDHA1, PCDHA10, PCDHA11, PCDHA12, PCDHA13, PCDHA2, PCDHA3, PCDHA4, PCDHA5, PCDHA6, PCDHA7, PCDHA8, PCDHA9, PCDHAC1, PCDHAC2, PCDHB1, PCDHB10, PCDHB11, PCDHB12, PCDHB13, PCDHB14, PCDHB15, PCDHB16, PCDHB2, PCDHB3, PCDHB4, PCDHB5, PCDHB6, PCDHB7, PCDHB8, PCDHB9, SLC25A2, ZMAT2

Column: 41591_2023_2255_MOESM4_ESM.xlsx-EPN_PFA_deletions-Unnamed_17; 41591_2023_2255_MOESM4_ESM.xlsx-ETMR_deletions-Unnamed_15
Caption: methylation classes (Fig. 1c, Extended Data Fig. 1 and Supplementary Table 1). Besides LGG (**2**)  Supplementary Table 2
Genes (13): MAS1L, OR10C1, OR11A1, OR12D2, OR12D3, OR14J1, OR2B3, OR2H1, OR2J2, OR2J3, OR2W1, OR5V1, ZNF311

Column: 41591_2023_2255_MOESM4_ESM.xlsx-EPN_PFA_deletions-Unnamed_18
Caption: methylation classes (Fig. 1c, Extended Data Fig. 1 and Supplementary Table 1). Besides LGG (**2**)  Supplementary Table 2
Genes (213): ABRACL, ACAT2, ADAT2, ADGB, ADGRG6, AFDN, AGPAT4, AHI1, AIG1, AKAP12, AKAP7, ALDH8A1, ARFGEF3, ARG1, ARHGAP18, ARID1B, BCLAF1, C6orf118, C6orf120, C6orf58, CCDC170, CCDC28A, CCN2, CCR6, CENPW, CEP43, CITED2, CLDN20, CLVS2, CNKSR3, CTAGE9, DACT2, DCPH1, DLL1, DYNLT1, DYNLT2, ECHDC1, ECT2L, ENPP1, ENPP3, EPB41L2, EPM2A, ERMARD, ESR1, EYA4, EZR, FABP7, FAM120B, FBXO30, FBXO5, FNDC1, FRMD1, FUCA2, GINM1, GJA1, GPR31, GRM1, GTF2H5, HBS1L, HDDC2, HEBP2, HECA, HEY2, HINT3, HIVEP2, HSF2, IFNGR1, IGF2R, IL20RA, IL22RA2, IPCEF1, IYD, KATNA1, KIAA0408, KIF25, L3MBTL3, LAMA2, LATS1, LPA, LRP11, LTV1, MAP3K4, MAP3K5, MAP7, MAS1, MED23, MOXD1, MPC1, MRPL18, MTCL3, MTFR2, MTHFD1L, MTRF1L, MYB, MYCT1, NCOA7, NHSL1, NKAIN2, NMBR, NOX3, NUP43, OLIG3, OPRM1, OR2A4, PACRG, PBOV1, PCMT1, PDCD2, PDE10A, PDE7B, PERP, PEX3, PEX7, PHACTR2, PHF10, PKIB, PLAGL1, PLEKHG1, PLG, PNLDC1, PPIL4, PPP1R14C, PRKN, PRR18, PSMB1, PTPRK, QKI, RAB32, RAET1E, RAET1G, RAET1L, REPS1, RGS17, RMND1, RNASET2, RNF146, RNF217, RPS12, RPS6KA2, RSPH3, RSPO3, SAMD3, SAMD5, SASH1, SCAF8, SERAC1, SERINC1, SF3B5, SFT2D1, SGK1, SHPRH, SLC18B1, SLC22A1, SLC22A2, SLC22A3, SLC2A12, SLC35D3, SMOC2, SMPDL3A, SNX9, SOD2, STX11, STX7, STXBP5, SUMO4, SYNE1, SYNJ2, SYTL3, TAAR1, TAAR2, TAAR5, TAAR6, TAAR8, TAAR9, TAB2, TAGAP, TBC1D32, TBP, TBPL1, TBXT, TCF21, TCP1, TFB1M, THBS2, THEMIS, TIAM2, TMEM181, TMEM200A, TMEM242, TMEM244, TNFAIP3, TPD52L1, TRDN, TRMT11, TTLL2, TULP4, TXLNB, ULBP1, ULBP2, ULBP3, UNC93A, UST, UTRN, VIP, VNN1, VNN2, VTA1, WDR27, WTAP, ZBTB2, ZC2HC1B, ZC3H12D, ZDHHC14

Column: 41591_2023_2255_MOESM4_ESM.xlsx-EPN_PFB_deletions-Unnamed_2
Caption: methylation classes (Fig. 1c, Extended Data Fig. 1 and Supplementary Table 1). Besides LGG (**2**)  Supplementary Table 2
Genes (10): ABCA10, ABCA5, ABCA6, ABCA8, ABCA9, FAM20A, KCNJ16, KCNJ2, MAP2K6, SOX9

Column: 41591_2023_2255_MOESM4_ESM.xlsx-EPN_PFB_deletions-Unnamed_3
Caption: methylation classes (Fig. 1c, Extended Data Fig. 1 and Supplementary Table 1). Besides LGG (**2**)  Supplementary Table 2
Genes (29): OR10AG1, OR4C11, OR4C15, OR4C16, OR4C6, OR4P4, OR4S2, OR5AS1, OR5D13, OR5D14, OR5D16, OR5D18, OR5F1, OR5I1, OR5J2, OR5L1, OR5L2, OR5T1, OR5T2, OR5T3, OR5W2, OR8H1, OR8H2, OR8H3, OR8I2, OR8J3, OR8K3, OR8K5, TRIM51

Column: 41591_2023_2255_MOESM4_ESM.xlsx-EPN_PFB_deletions-Unnamed_4
Caption: methylation classes (Fig. 1c, Extended Data Fig. 1 and Supplementary Table 1). Besides LGG (**2**)  Supplementary Table 2
Genes (64): ADAMTS1, ADAMTS5, APP, ATP5PF, BACH1, BTG3, C21orf91, CCT8, CHODL, CLDN17, CLDN8, CXADR, CYYR1, GABPA, GRIK1, HEMK2, HSPA13, JAM2, KRTAP11-1, KRTAP13-1, KRTAP13-2, KRTAP13-3, KRTAP13-4, KRTAP15-1, KRTAP19-1, KRTAP19-2, KRTAP19-3, KRTAP19-4, KRTAP19-5, KRTAP19-6, KRTAP19-7, KRTAP19-8, KRTAP20-1, KRTAP20-2, KRTAP20-3, KRTAP20-4, KRTAP21-1, KRTAP21-2, KRTAP21-3, KRTAP22-1, KRTAP22-2, KRTAP23-1, KRTAP24-1, KRTAP25-1, KRTAP26-1, KRTAP27-1, KRTAP6-1, KRTAP6-2, KRTAP6-3, KRTAP7-1, KRTAP8-1, LIPI, LTN1, MAP3K7CL, MRPL39, NCAM2, NRIP1, RBM11, RWDD2B, SAMSN1, TIAM1, TMPRSS15, USP16, USP25

Column: 41591_2023_2255_MOESM4_ESM.xlsx-EPN_PFB_deletions-Unnamed_7
Caption: methylation classes (Fig. 1c, Extended Data Fig. 1 and Supplementary Table 1). Besides LGG (**2**)  Supplementary Table 2
Genes (8): ADA2, ATP6V1E1, BCL2L13, BID, CECR2, HDHD5, SLC25A18, TMEM121B

Column: 41591_2023_2255_MOESM4_ESM.xlsx-EPN_PFB_deletions-Unnamed_8; 41591_2023_2255_MOESM4_ESM.xlsx-ATRT_SHH_amplifications-Extended_Data_Table_2_Significant_regions_of_DNA_copy-number_alterations_by_DNA_methylation_class
Caption: methylation classes (Fig. 1c, Extended Data Fig. 1 and Supplementary Table 1). Besides LGG (**2**)  Supplementary Table 2
Genes (12): OR11H12, OR11H2, OR4K1, OR4K14, OR4K15, OR4K2, OR4K5, OR4M1, OR4N2, OR4Q3, POTEG, POTEM

Column: 41591_2023_2255_MOESM4_ESM.xlsx-EPN_PFB_deletions-Unnamed_9
Caption: methylation classes (Fig. 1c, Extended Data Fig. 1 and Supplementary Table 1). Besides LGG (**2**)  Supplementary Table 2
Genes (11): CBLN2, CCDC102B, CD226, CDH19, CDH7, DOK6, DSEL, NETO1, RTTN, SOCS6, TMX3

Column: 41591_2023_2255_MOESM4_ESM.xlsx-EPN_ZFTA_amplifications-Extended_Data_Table_2_Significant_regions_of_DNA_copy-number_alterations_by_DNA_methylation_class
Caption: methylation classes (Fig. 1c, Extended Data Fig. 1 and Supplementary Table 1). Besides LGG (**2**)  Supplementary Table 2
Genes (54): ARL2, ATG2A, BAD, BATF2, CAPN1, CATSPERZ, CCDC88B, CDC42BPG, CDC42EP2, CDCA5, DPF2, EHBP1L1, EHD1, ESRRA, FAM89B, FAU, FRMD8, GPHA2, GPR137, KCNK4, KCNK7, LTBP3, MAJIN, MAP3K11, MAP4K2, MEN1, MRPL49, NAALADL1, NRXN2, PCNX3, PLCB3, POLA2, PPP2R5B, PRDX5, PYGM, RASGRP2, RELA, RPS6KA4, SAC3D1, SCYL1, SF1, SIPA1, SLC22A11, SLC22A12, SLC25A45, SNX15, SPDYC, SYVN1, TIGD3, TM7SF2, TRMT112, ZFPL1, ZNHIT2, ZNRD2

Column: 41591_2023_2255_MOESM4_ESM.xlsx-EPN_ZFTA_amplifications-Unnamed_2
Caption: methylation classes (Fig. 1c, Extended Data Fig. 1 and Supplementary Table 1). Besides LGG (**2**)  Supplementary Table 2
Genes (26): ACP6, ANKRD34A, ANKRD35, BCL9, CD160, CHD1L, FMO5, GJA5, GJA8, GPHRA, GPHRB, HJV, ITGA10, LIX1L, NBPF10, NBPF11, NUDT17, PDZK1, PEX11B, PIAS3, POLR3C, POLR3GL, PRKAB2, RBM8A, RNF115, TXNIP

Column: 41591_2023_2255_MOESM4_ESM.xlsx-EPN_ZFTA_amplifications-Unnamed_4
Caption: methylation classes (Fig. 1c, Extended Data Fig. 1 and Supplementary Table 1). Besides LGG (**2**)  Supplementary Table 2
Genes (7): ADAMTS15, ADAMTS8, NTM, OPCML, SNX19, SPATA19, ZBTB44

Column: 41591_2023_2255_MOESM4_ESM.xlsx-EPN_ZFTA_deletions-Unnamed_4
Caption: methylation classes (Fig. 1c, Extended Data Fig. 1 and Supplementary Table 1). Besides LGG (**2**)  Supplementary Table 2
Genes (196): ACTN3, ACY3, AIP, ALDH3B1, ALDH3B2, ANKRD13D, ARL2, ATG2A, ATL3, B3GAT3, BAD, BANF1, BATF2, BBS1, BRMS1, BSCL2, C11orf24, C11orf68, C11orf86, CABP2, CABP4, CAPN1, CARNS1, CATSPER1, CATSPERZ, CCDC85B, CCDC87, CCDC88B, CCS, CD248, CDC42BPG, CDC42EP2, CDCA5, CDK2AP2, CFL1, CHKA, CHRM1, CLCF1, CNIH2, CORO1B, COX8A, CSKMT, CST6, CTSF, CTSW, DNAJC4, DPF2, DPP3, DRAP1, EFEMP2, EHBP1L1, EHD1, EIF1AD, EML3, ESRRA, FAM89B, FAU, FERMT3, FIBP, FKBP2, FLRT1, FOSL1, FRMD8, GAL3ST3, GANAB, GNG3, GPHA2, GPR137, GPR152, GRK2, GSTP1, HNRNPUL2, INTS5, KAT5, KCNK4, KCNK7, KDM2A, KLC2, KMT5B, LGALS12, LRFN4, LRP5, LRRN4CL, LTBP3, MACROD1, MAJIN, MAP3K11, MAP4K2, MARK2, MEN1, MRPL11, MRPL49, MTA2, MUS81, NAA40, NAALADL1, NDUFS8, NDUFV1, NPAS4, NRXN2, NUDT22, NUDT8, NXF1, OTUB1, OVOL1, PACS1, PC, PCNX3, PELI3, PITPNM1, PLAAT2, PLAAT3, PLAAT4, PLAAT5, PLCB3, POLA2, POLD4, POLR2G, PPP1CA, PPP1R14B, PPP2R5B, PPP6R3, PRDX5, PTPRCAP, PYGM, RAB1B, RAD9A, RASGRP2, RBM14, RBM14-RBM4, RBM4, RBM4B, RCE1, RCOR2, RELA, RHOD, RIN1, RNASEH2C, ROM1, RPS6KA4, RPS6KB2, RTN3, SAC3D1, SART1, SCYL1, SF1, SF3B2, SIPA1, SLC22A10, SLC22A11, SLC22A12, SLC22A24, SLC22A25, SLC22A6, SLC22A8, SLC22A9, SLC25A45, SLC29A2, SLC3A2, SNX15, SNX32, SPDYC, SPINDOC, SPTBN2, SSH3, STIP1, STX5, SYT12, SYVN1, TAF6L, TBC1D10C, TBX10, TCIRG1, TIGD3, TM7SF2, TMEM134, TMEM151A, TMEM179B, TMEM223, TOP6BL, TRMT112, TRPT1, TSGA10IP, TTC9C, UBXN1, UNC93B1, UQCC3, VEGFB, WDR74, YIF1A, ZBTB3, ZDHHC24, ZFPL1, ZFTA, ZNHIT2, ZNRD2

Column: 41591_2023_2255_MOESM4_ESM.xlsx-EPN_ZFTA_deletions-Unnamed_6
Caption: methylation classes (Fig. 1c, Extended Data Fig. 1 and Supplementary Table 1). Besides LGG (**2**)  Supplementary Table 2
Genes (8): ASCL3, DENND5A, IPO7, NRIP3, SCUBE2, TMEM41B, TMEM9B, ZNF143

Column: 41591_2023_2255_MOESM4_ESM.xlsx-EPN_ZFTA_deletions-Unnamed_7
Caption: methylation classes (Fig. 1c, Extended Data Fig. 1 and Supplementary Table 1). Besides LGG (**2**)  Supplementary Table 2
Genes (10): AMBRA1, ARFGAP2, ARHGAP1, ATG13, CKAP5, CSTPP1, F2, HARBI1, LRP4, ZNF408

Column: 41591_2023_2255_MOESM4_ESM.xlsx-EPN_ZFTA_deletions-Unnamed_9
Caption: methylation classes (Fig. 1c, Extended Data Fig. 1 and Supplementary Table 1). Besides LGG (**2**)  Supplementary Table 2
Genes (9): HPS5, MRGPRX3, MRGPRX4, SAA1, SAA2, SAA2-SAA4, SAA4, SAAL1, TPH1

Column: 41591_2023_2255_MOESM4_ESM.xlsx-MPE_deletions-Extended_Data_Table_2_Significant_regions_of_DNA_copy-number_alterations_by_DNA_methylation_class
Caption: methylation classes (Fig. 1c, Extended Data Fig. 1 and Supplementary Table 1). Besides LGG (**2**)  Supplementary Table 2
Genes (31): OR10AG1, OR5AP2, OR5AR1, OR5AS1, OR5F1, OR5I1, OR5J2, OR5M1, OR5M10, OR5M11, OR5M3, OR5M8, OR5M9, OR5T1, OR5T2, OR5T3, OR8H1, OR8H2, OR8H3, OR8I2, OR8J1, OR8J3, OR8K1, OR8K3, OR8K5, OR8U1, OR8U3, OR8U8, OR9G1, OR9G4, OR9G9

Column: 41591_2023_2255_MOESM4_ESM.xlsx-ETMR_amplifications-Unnamed_2
Caption: methylation classes (Fig. 1c, Extended Data Fig. 1 and Supplementary Table 1). Besides LGG (**2**)  Supplementary Table 2
Genes (17): ANGPTL5, BIRC2, BIRC3, CEP126, CFAP300, MMP1, MMP10, MMP12, MMP13, MMP20, MMP27, MMP3, MMP7, MMP8, TMEM123, TRPC6, YAP1

Column: 41591_2023_2255_MOESM4_ESM.xlsx-ETMR_deletions-Extended_Data_Table_2_Significant_regions_of_DNA_copy-number_alterations_by_DNA_methylation_class
Caption: methylation classes (Fig. 1c, Extended Data Fig. 1 and Supplementary Table 1). Besides LGG (**2**)  Supplementary Table 2
Genes (42): LRRC55, OR10AG1, OR4C6, OR5AK2, OR5AP2, OR5AR1, OR5AS1, OR5D13, OR5D14, OR5D16, OR5D18, OR5F1, OR5I1, OR5J2, OR5L1, OR5L2, OR5M1, OR5M10, OR5M11, OR5M3, OR5M8, OR5M9, OR5T1, OR5T2, OR5T3, OR5W2, OR8H1, OR8H2, OR8H3, OR8I2, OR8J1, OR8J3, OR8K1, OR8K3, OR8K5, OR8U1, OR8U3, OR8U8, OR9G1, OR9G4, OR9G9, TRIM51

Column: 41591_2023_2255_MOESM4_ESM.xlsx-ETMR_deletions-Unnamed_3
Caption: methylation classes (Fig. 1c, Extended Data Fig. 1 and Supplementary Table 1). Besides LGG (**2**)  Supplementary Table 2
Genes (23): CD69, CLEC12A, CLEC12B, CLEC1A, CLEC1B, CLEC2A, CLEC2B, CLEC2D, CLEC7A, CLEC9A, GABARAPL1, KLRB1, KLRC1, KLRC2, KLRC3, KLRC4, KLRC4-KLRK1, KLRD1, KLRF1, KLRF2, KLRK1, OLR1, TMEM52B

Column: 41591_2023_2255_MOESM4_ESM.xlsx-ETMR_deletions-Unnamed_4
Caption: methylation classes (Fig. 1c, Extended Data Fig. 1 and Supplementary Table 1). Besides LGG (**2**)  Supplementary Table 2
Genes (14): CSN1S1, CSN2, CSN3, FDCSP, HTN1, HTN3, ODAM, PRR27, STATH, SULT1B1, SULT1E1, UGT2A1, UGT2A2, UGT2B4

Column: 41591_2023_2255_MOESM4_ESM.xlsx-ETMR_deletions-Unnamed_6
Caption: methylation classes (Fig. 1c, Extended Data Fig. 1 and Supplementary Table 1). Besides LGG (**2**)  Supplementary Table 2
Genes (15): C6, C7, C9, CARD6, DAB2, FYB1, MROH2B, OSMR, OXCT1, PLCXD3, PRKAA1, PTGER4, RICTOR, RPL37, TTC33

Column: 41591_2023_2255_MOESM4_ESM.xlsx-ETMR_deletions-Unnamed_8
Caption: methylation classes (Fig. 1c, Extended Data Fig. 1 and Supplementary Table 1). Besides LGG (**2**)  Supplementary Table 2
Genes (33): KRT20, KRT23, KRT33A, KRT39, KRT40, KRTAP1-1, KRTAP1-3, KRTAP1-5, KRTAP16-1, KRTAP17-1, KRTAP2-1, KRTAP2-2, KRTAP2-4, KRTAP3-1, KRTAP3-2, KRTAP3-3, KRTAP4-1, KRTAP4-11, KRTAP4-12, KRTAP4-2, KRTAP4-3, KRTAP4-4, KRTAP4-5, KRTAP4-6, KRTAP4-7, KRTAP4-8, KRTAP4-9, KRTAP9-1, KRTAP9-2, KRTAP9-3, KRTAP9-4, KRTAP9-8, KRTAP9-9

Column: 41591_2023_2255_MOESM4_ESM.xlsx-ETMR_deletions-Unnamed_11
Caption: methylation classes (Fig. 1c, Extended Data Fig. 1 and Supplementary Table 1). Besides LGG (**2**)  Supplementary Table 2
Genes (20): CD1A, CD1B, CD1C, CD1E, MNDA, OR10K1, OR10K2, OR10R2, OR10T2, OR10X1, OR10Z1, OR6K2, OR6K3, OR6K6, OR6N1, OR6N2, OR6P1, OR6Y1, PYHIN1, SPTA1

Column: 41591_2023_2255_MOESM4_ESM.xlsx-ETMR_deletions-Unnamed_12
Caption: methylation classes (Fig. 1c, Extended Data Fig. 1 and Supplementary Table 1). Besides LGG (**2**)  Supplementary Table 2
Genes (30): HBB, HBD, HBE1, HBG1, HBG2, MMP26, OR51A2, OR51A4, OR51A7, OR51B2, OR51B4, OR51B5, OR51B6, OR51G1, OR51G2, OR51I1, OR51I2, OR51L1, OR51M1, OR51Q1, OR51V1, OR52A1, OR52A5, OR52B6, OR52D1, OR52E2, OR52H1, OR52J3, UBQLN3, UBQLNL

Column: 41591_2023_2255_MOESM4_ESM.xlsx-ETMR_deletions-Unnamed_13
Caption: methylation classes (Fig. 1c, Extended Data Fig. 1 and Supplementary Table 1). Besides LGG (**2**)  Supplementary Table 2
Genes (5): CHL1, CNTN4, CNTN6, IL5RA, TRNT1

Column: 41591_2023_2255_MOESM4_ESM.xlsx-ETMR_deletions-Unnamed_14
Caption: methylation classes (Fig. 1c, Extended Data Fig. 1 and Supplementary Table 1). Besides LGG (**2**)  Supplementary Table 2
Genes (7): CARD16, CARD18, CASP1, CASP12, CASP4, CASP5, GRIA4

Column: 41591_2023_2255_MOESM4_ESM.xlsx-ETMR_deletions-Unnamed_18
Caption: methylation classes (Fig. 1c, Extended Data Fig. 1 and Supplementary Table 1). Besides LGG (**2**)  Supplementary Table 2
Genes (32): OR14C36, OR14I1, OR2AK2, OR2G6, OR2L13, OR2L2, OR2L3, OR2L8, OR2M2, OR2M3, OR2M4, OR2M5, OR2M7, OR2T1, OR2T10, OR2T11, OR2T12, OR2T2, OR2T27, OR2T29, OR2T3, OR2T33, OR2T34, OR2T35, OR2T4, OR2T5, OR2T6, OR2T8, PGBD2, SH3BP5L, ZNF672, ZNF692

Column: 41591_2023_2255_MOESM4_ESM.xlsx-ETMR_deletions-Unnamed_19
Caption: methylation classes (Fig. 1c, Extended Data Fig. 1 and Supplementary Table 1). Besides LGG (**2**)  Supplementary Table 2
Genes (6): AKR1C2, AKR1C3, AKR1C4, AKR1C8, TUBAL3, UCN3

Column: 41591_2023_2255_MOESM4_ESM.xlsx-ETMR_deletions-Unnamed_21
Caption: methylation classes (Fig. 1c, Extended Data Fig. 1 and Supplementary Table 1). Besides LGG (**2**)  Supplementary Table 2
Genes (12): IVL, LELP1, SPRR1A, SPRR1B, SPRR2A, SPRR2B, SPRR2D, SPRR2E, SPRR2F, SPRR2G, SPRR3, SPRR4

Column: 41591_2023_2255_MOESM4_ESM.xlsx-ETMR_deletions-Unnamed_22
Caption: methylation classes (Fig. 1c, Extended Data Fig. 1 and Supplementary Table 1). Besides LGG (**2**)  Supplementary Table 2
Genes (18): ARHGEF35, ARHGEF5, CTAGE4, CTAGE6, NOBOX, OR2A1, OR2A12, OR2A14, OR2A2, OR2A25, OR2A42, OR2A5, OR2A7, OR2F1, OR2F2, OR6B1, TCAF1, TPK1

Column: 41591_2023_2255_MOESM4_ESM.xlsx-ETMR_deletions-Unnamed_28
Caption: methylation classes (Fig. 1c, Extended Data Fig. 1 and Supplementary Table 1). Besides LGG (**2**)  Supplementary Table 2
Genes (10): OR4K1, OR4K13, OR4K14, OR4K15, OR4K17, OR4K2, OR4K5, OR4L1, OR4N2, OR4N5

Column: 41591_2023_2255_MOESM4_ESM.xlsx-ETMR_deletions-Unnamed_29
Caption: methylation classes (Fig. 1c, Extended Data Fig. 1 and Supplementary Table 1). Besides LGG (**2**)  Supplementary Table 2
Genes (16): CDC42EP5, KIR2DL1, KIR2DL3, KIR2DL4, KIR2DS4, KIR3DL1, KIR3DL2, KIR3DL3, LAIR2, LENG8, LENG9, LILRA1, LILRA2, LILRB1, LILRB4, TTYH1

Column: 41591_2023_2255_MOESM4_ESM.xlsx-ETMR_deletions-Unnamed_34
Caption: methylation classes (Fig. 1c, Extended Data Fig. 1 and Supplementary Table 1). Besides LGG (**2**)  Supplementary Table 2
Genes (10): GARIN3, GEMIN5, HAVCR1, HAVCR2, KIF4B, MED7, MRPL22, PPP1R2B, SGCD, TIMD4

Column: 41591_2023_2255_MOESM4_ESM.xlsx-ETMR_deletions-Unnamed_36
Caption: methylation classes (Fig. 1c, Extended Data Fig. 1 and Supplementary Table 1). Besides LGG (**2**)  Supplementary Table 2
Genes (6): ALG1, C16orf89, EEF2KMT, NAGPA, RBFOX1, TMEM114

Column: 41591_2023_2255_MOESM4_ESM.xlsx-ETMR_deletions-Unnamed_37
Caption: methylation classes (Fig. 1c, Extended Data Fig. 1 and Supplementary Table 1). Besides LGG (**2**)  Supplementary Table 2
Genes (10): GIMAP1, GIMAP1-GIMAP5, GIMAP2, GIMAP4, GIMAP5, GIMAP6, GIMAP7, GIMAP8, TMEM176A, TMEM176B

Column: 41591_2023_2255_MOESM4_ESM.xlsx-ETMR_deletions-Unnamed_44
Caption: methylation classes (Fig. 1c, Extended Data Fig. 1 and Supplementary Table 1). Besides LGG (**2**)  Supplementary Table 2
Genes (10): C6orf141, CRISP1, CRISP2, CRISP3, DEFB110, DEFB112, DEFB113, DEFB114, PGK2, RHAG

Column: 41591_2023_2255_MOESM4_ESM.xlsx-ETMR_deletions-Unnamed_46
Caption: methylation classes (Fig. 1c, Extended Data Fig. 1 and Supplementary Table 1). Besides LGG (**2**)  Supplementary Table 2
Genes (11): CYP4F11, CYP4F12, CYP4F2, CYP4F22, CYP4F3, CYP4F8, OR10H1, OR10H2, OR10H3, OR10H4, OR10H5

Column: 41591_2023_2255_MOESM4_ESM.xlsx-ETMR_deletions-Unnamed_49; 41591_2023_2255_MOESM4_ESM.xlsx-ETMR_deletions-Unnamed_50
Caption: methylation classes (Fig. 1c, Extended Data Fig. 1 and Supplementary Table 1). Besides LGG (**2**)  Supplementary Table 2
Genes (518): AAR2, ABHD12, ABHD16B, ACOT8, ACSS1, ACSS2, ACTL10, ACTR5, ADA, ADAM33, ADIG, ADISSP, ADNP, ADRA1D, ADRM1, AHCY, ANGPT4, ANKEF1, AP5S1, APCDD1L, APMAP, ARFGAP1, ARFGEF2, ARFRP1, ARHGAP40, ASIP, ASXL1, ATP5F1E, ATP9A, ATRN, AURKA, AVP, B4GALT5, BANF2, BCAS1, BCAS4, BCL2L1, BFSP1, BHLHE23, BIRC7, BLCAP, BMP2, BMP7, BPI, BPIFA1, BPIFA2, BPIFA3, BPIFB1, BPIFB2, BPIFB3, BPIFB4, BPIFB6, BTBD3, C20orf141, C20orf144, C20orf173, C20orf202, C20orf203, C20orf204, C20orf96, CABLES2, CASS4, CBFA2T2, CBLN4, CCM2L, CCN5, CD40, CD93, CDC25B, CDH22, CDH26, CDH4, CDK5RAP1, CDS2, CEBPB, CENPB, CEP250, CFAP61, CHD6, CHGB, CHMP4B, CHRNA4, CIMIP1, CNBD2, COL20A1, COL9A3, COMMD7, COX4I2, CPNE1, CPXM1, CRLS1, CRNKL1, CSE1L, CSNK2A1, CST1, CST11, CST2, CST3, CST4, CST5, CST7, CST8, CST9, CST9L, CSTF1, CSTL1, CTCFL, CTNNBL1, CTSA, CTSZ, CYP24A1, DBNDD2, DDRGK1, DDX27, DEFB115, DEFB116, DEFB118, DEFB119, DEFB121, DEFB123, DEFB124, DEFB125, DEFB126, DEFB127, DEFB128, DEFB129, DEFB132, DHX35, DIDO1, DLGAP4, DNAAF9, DNAJC5, DNMT3B, DNTTIP1, DOK5, DPM1, DSN1, DSTN, DTD1, DUSP15, DYNLRB1, DZANK1, E2F1, EBF4, EDEM2, EDN3, EEF1A2, EIF2S2, EIF6, ELMO2, EMILIN3, ENTPD6, EPB41L1, EPPIN, EPPIN-WFDC6, ERGIC3, ESF1, EYA2, FAM110A, FAM209A, FAM209B, FAM217B, FASTKD5, FERMT1, FITM2, FKBP1A, FLRT3, FNDC11, FOXA2, FOXS1, GATA5, GCNT7, GDAP1L1, GDF5, GFRA4, GGT7, GGTLC1, GHRH, GID8, GINS1, GMEB2, GNAS, GNRH2, GPCPD1, GSS, GTSF1L, GZF1, HAO1, HCK, HELZ2, HM13, HNF4A, HRH3, HSPA12B, ID1, IDH3B, IFT52, INSM1, ISM1, ITCH, ITPA, JAG1, JPH2, KCNB1, KCNG1, KCNK15, KCNQ2, KCNS1, KIAA1755, KIF16B, KIF3B, KIZ, L3MBTL1, LAMA5, LAMP5, LBP, LIME1, LKAAEAR1, LPIN3, LRRN4, LSM14B, MACROD2, MAFB, MANBAL, MAP1LC3A, MAPRE1, MATN4, MAVS, MC3R, MCM8, MCTS2, MGME1, MIMS2, MKKS, MMP24, MMP9, MOCS3, MRGBP, MROH8, MRPS26, MTCL2, MTG2, MYBL2, MYH7B, MYL9, MYLK2, MYT1, NAA20, NANP, NAPB, NCOA3, NCOA5, NCOA6, NDRG3, NDUFAF5, NECAB3, NELFCD, NEURL2, NFATC2, NFS1, NINL, NKAIN4, NKX2-2, NKX2-4, NNAT, NOL4L, NOP56, NPBWR2, NPEPL1, NRSN2, NSFL1C, NTSR1, NXT1, OCSTAMP, OGFR, OPRL1, OSBPL2, OSER1, OTOR, OVOL2, OXT, PABPC1L, PAK5, PANK2, PARD6B, PAX1, PCED1A, PCIF1, PCK1, PCMTD2, PCNA, PCSK2, PDRG1, PDYN, PEDS1, PEDS1-UBE2V1, PET117, PFDN4, PHACTR3, PHF20, PI3, PIGT, PIGU, PKIG, PLAGL2, PLCB1, PLCB4, PLCG1, PLTP, PMEPA1, POFUT1, POLR3F, PPDPF, PPP1R16B, PPP1R3D, PRELID3B, PREX1, PRND, PRNP, PROCR, PROKR2, PRPF6, PSMA7, PSMF1, PTGIS, PTK6, PTPN1, PTPRA, PTPRT, PXMP4, PYGB, R3HDML, RAB22A, RAB5IF, RAD21L1, RAE1, RALGAPA2, RALGAPB, RALY, RASSF2, RBBP8NL, RBBP9, RBCK1, RBL1, RBM12, RBM38, RBM39, RBPJL, REM1, RGS19, RIMS4, RIN2, RIPOR3, RNF114, RNF24, ROMO1, RPN2, RPRD1B, RPS21, RRBP1, RSPO4, RTEL1, RTF2, SACK1C, SACK1D, SALL4, SAMD10, SAMHD1, SCAND1, SCP2D1, SCRT2, SDC4, SDCBP2, SEC23B, SEL1L2, SEMG1, SEMG2, SERINC3, SGK2, SHLD1, SIGLEC1, SIRPA, SIRPB1, SIRPB2, SIRPD, SIRPG, SLA2, SLC12A5, SLC13A3, SLC17A9, SLC23A2, SLC24A3, SLC2A10, SLC2A4RG, SLC32A1, SLC35H1, SLC4A11, SLC52A3, SLC9A8, SLCO4A1, SLPI, SLX4IP, SMIM26, SMOX, SNAI1, SNAP25, SNPH, SNRPB, SNRPB2, SNTA1, SNX21, SNX5, SOX12, SOX18, SPAG4, SPATA2, SPATA25, SPEF1, SPINT3, SPINT4, SPO11, SPTLC3, SRC, SRMS, SRSF6, SRXN1, SS18L1, SSTR4, STAU1, STK35, STK4, STMN3, STX16, SULF2, SUN5, SYCP2, SYNDIG1, SYS1, TAF4, TASP1, TBC1D20, TCEA2, TCF15, TCFL5, TFAP2C, TGIF2, TGM2, TGM3, TGM6, THBD, TLDC2, TM9SF4, TMC2, TMEM230, TMEM239, TMEM74B, TMX4, TNFRSF6B, TNNC2, TOMM34, TOP1, TOX2, TP53INP2, TP53RK, TP53TG5, TPD52L2, TPX2, TRIB3, TRMT6, TRPC4AP, TSHZ2, TTI1, TTLL9, TTPAL, TUBB1, UBE2C, UBE2V1, UBOX5, UCKL1, UQCC1, VAPB, VPS16, VSTM2L, VSX1, WFDC10A, WFDC10B, WFDC11, WFDC12, WFDC13, WFDC2, WFDC3, WFDC5, WFDC6, WFDC8, WFDC9, XKR7, XRN2, YTHDF1, YWHAB, ZBP1, ZBTB46, ZCCHC3, ZFP64, ZGPAT, ZHX3, ZMYND8, ZNF133, ZNF217, ZNF334, ZNF335, ZNF337, ZNF341, ZNF343, ZNF512B, ZNF831, ZNFX1, ZSWIM1, ZSWIM3

Column: 41591_2023_2255_MOESM4_ESM.xlsx-ATRT_TYR_deletions-Extended_Data_Table_2_Significant_regions_of_DNA_copy-number_alterations_by_DNA_methylation_class
Caption: methylation classes (Fig. 1c, Extended Data Fig. 1 and Supplementary Table 1). Besides LGG (**2**)  Supplementary Table 2
Genes (16): BCR, C22orf15, CHCHD10, DERL3, DRICH1, GGTLC2, GNAZ, IGLL1, IGLL5, MMP11, RAB36, RGL4, RSPH14, SMARCB1, VPREB3, ZNF70

Column: 41591_2023_2255_MOESM4_ESM.xlsx-ATRT_SHH_amplifications-Unnamed_2
Caption: methylation classes (Fig. 1c, Extended Data Fig. 1 and Supplementary Table 1). Besides LGG (**2**)  Supplementary Table 2
Genes (68): ADA2, AIFM3, ARVCF, ATP6V1E1, BCL2L13, BID, C22orf39, CCT8L2, CDC45, CECR2, CLDN5, CLTCL1, COMT, CRKL, DCAF5, DGCR2, DGCR6, DGCR6L, DGCR8, ESS2, GAB4, GNB1L, GP1BB, GSC2, HDHD5, HIC2, HIRA, IL17RA, KLHL22, LZTR1, MED15, MICAL3, MRPL40, OR11H1, P2RX6, PEX26, PI4KA, POTEH, PRODH, RANBP1, RIMBP3, RIMBP3B, RIMBP3C, RTL10, RTN4R, SCARF2, SEPTIN5, SERPIND1, SLC25A1, SLC25A18, SLC7A4, SNAP29, TANGO2, TBX1, THAP7, TMEM121B, TMEM191B, TMEM191C, TRMT2A, TSSK2, TUBA8, TXNRD2, UBE2L3, UFD1, USP18, XKR3, ZDHHC8, ZNF74

Column: 41591_2023_2255_MOESM4_ESM.xlsx-ATRT_SHH_deletions-Extended_Data_Table_2_Significant_regions_of_DNA_copy-number_alterations_by_DNA_methylation_class
Caption: methylation classes (Fig. 1c, Extended Data Fig. 1 and Supplementary Table 1). Besides LGG (**2**)  Supplementary Table 2
Genes (41): OR10AG1, OR4A15, OR4A16, OR4C11, OR4C15, OR4C16, OR4C6, OR4P4, OR4S2, OR5AS1, OR5D13, OR5D14, OR5D16, OR5D18, OR5F1, OR5I1, OR5J2, OR5L1, OR5L2, OR5M10, OR5M11, OR5M3, OR5M8, OR5M9, OR5T1, OR5T2, OR5T3, OR5W2, OR8H1, OR8H2, OR8H3, OR8I2, OR8J1, OR8J3, OR8K1, OR8K3, OR8K5, OR8U1, OR8U3, TRIM48, TRIM51
